Gene lists read by software from the paper's tables and supplementary files (Rummagene). Names were converted to human gene symbols, whatever the organism studied; row order is not kept.

Genes (1779): UBA1, FOXH1, PRRX1, PLA2G4A, IGSF9, AEBP1, PRKX, PMEL, PGGHG, ZFR, EIF5B, LAPTM4B, SFRP2, TMEM132A, BCAM, SERPING1, HDGF, PRKD3, ACTG2, L1TD1, GABARAP, SCP2, RAD51AP1, B2M, RPS27A, MARCKS, TP53INP1, ANLN, CCDC167, BAX, IFT20, SLTM, IQGAP2, FAT1, ZNF638, SLC25A36, VAPA, RAB1A, DBNDD2, BMP2, AK3, RPL31, EIF4G3, P4HA1, SMARCE1, TMEM160, PFDN5, DOK4, MRPL17, CLDN10, HP1BP3, FAM204A, CYSTM1, MRPL21, NR4A2, GLRX3, EPB41L2, RAP1B, FUT8, RNF145, KHSRP, PURA, SEL1L, UCP2, SCAP, HECTD1, SLC36A4, DPYSL2, TESC, SUCLG1, POMP, SPCS2, BRD2, CUL3, BUD23, ZNF385C, DYRK1A, ABHD14A-ACY1, ATP6V0E1, RPS2, NDC80, PXDN, BAZ1A, ALLC, IGSF21, CYP26A1, GMPR, KPNA1, SCARB2, DNAJC1, PHC1, EZR, PDP1, EOMES, EMG1, ENO3, EIF4A1, VAT1, ZFP91, GSE1, IFI27L2, IGF2BP2, SLC7A2, PSENEN, NPTN, YWHAE, PCBP1, ARL4D, ATP2B4, USP34, ID4, PITRM1, PLAA, TCAF1, FXR2, CRYZ, SHISA5, MEX3D, PODXL, CALB2, RAD21, CDH11, FOXA2, SHISAL2B, PRKDC, MKKS, SNCAIP, CLDN4, SND1, SEC31A, CST3, COL1A1, WLS, YEATS2, TLN1, ZBED5, KIAA1217, SEPTIN6, ENY2, ZMYM2, TBL1XR1, MSANTD3-TMEFF1, CSDE1, COX5A, CNN1, ZKSCAN1, SCAF11, ARHGEF2, ATP1B1, UBE2L3, TTC39B, BOD1L1, EIF4E2, PATJ, HSPE1, ARHGAP42, TM9SF2, ANXA6, MAD2L2, CYP27A1, PELI1, LGR5, NDUFB11, BTG1, H1-10, TNNT1, FYN, HACD2, H1-5, NUSAP1, ARF3, RPS21, EIF5, NFIX, TMEM123, DACT2, TUT4, LDB2, ZSCAN18, LBR, MACF1, ZYX, UBAP2L, MEIS3, XPO7, CYFIP1, FDFT1, SNX2, CISD2, SEMA7A, TPRG1L, TAF10, TMEM54, ARL4A, PSAP, ME2, SLC38A2, ISYNA1, PAIP2, IGFBP5, NME1, SMAP2, RHPN2, SH3GLB2, CNTFR, PJA2, CEP170, ZNF358, HUWE1, HELLS, EEA1, SH3KBP1, TUBB3, HNRNPR, SPOCK3, LMNA, CPVL, SRPK1, YAF2, RPL35, MACROH2A1, MED17, MAT2A, BTG2, PYCR2, LPCAT4, PEPD, HSPA5, HNRNPH3, CALM3, SLC16A2, RAB4A, UBXN4, SAT2, CENPV, ITGA5, TLCD4, LIX1, KMT2E, PLK2, IDS, FBXL5, NOP16, LAMTOR2, PFKL, RERE, KDM5C, PTGDS, IDH2, FAM168B, PPP2R5A, CD47, MYCL, ZNF148, EGFL7, CLDN3, UBL5, FAM89B, IGF2, KATNBL1, TUBA1C, SH3BP5, PDCD10, UBA52, NOVA1, PLD3, RAP1A, MANF, SPINT1, UBE4A, CD2AP, FGFR1, PBX2, RTL8C, LMO2, TM9SF3, CAV1, RPL13A, GNPAT, LMO4, YES1, CLCN3, TMEM150C, CTNNBL1, SLC1A5, RPS27L, PSMD6, EIF1B, PARK7, ACTA2, ATP5F1D, RPL23A, SUGP2, REXO2, IMPA2, PPP2R2B, CDH6, FEZ1, NXN, SOX17, PCDH19, PSMD1, NDRG1, MSX1, CHD6, PRDM14, EVI5, TAGLN2, ACTR2, RAC3, LIMS1, YARS1, TECR, ZNF428, AATF, HHEX, NPEPPS, CEBPZOS, LYPD2, SMAD2, IDH1, MRPS14, PARD3, SLC35F3, SOX9, SRPRA, SEPTIN7, EDNRB, KPNA2, TASOR, SLIRP, UBL3, PICALM, IFRD1, PDCD11, CFL1, STK3, IL13RA1, DCTN2, BOLA2B, LCK, PIP4K2B, CRIP1, OTX2, PTK7, EXOC6, ROCK1, MARCHF6, POLR2G, RBP1, TMBIM1, CMTM3, NDUFV2, NIT2, PRDX4, ADM, MDK, G3BP1, TFAP2C, EZH2, SMAD5, TMEM263, GRPEL1, KLF4, ZFHX3, SRPK2, TIA1, PPIB, FADS2, ERBB2, ITGB1, CTBP1, CAMK2G, AMOTL2, GPC4, TMEM59, SLC16A3, CFL2, PDLIM5, DPP7, TNFRSF12A, GSN, SNRPD2, TSPAN5, RAD23B, STK26, EFEMP2, THOC2, SERPINI1, SVIP, RASA1, TMED2, ATP5MC2, GPX1, GOLGA4, RALBP1, KLF13, FZD3, ESD, SLC2A3, PTK2, RREB1, MOK, BTBD1, CTSZ, NOP56, FBXO2, NSD2, PCDHAC2, RPS3A, ENAH, RASGEF1B, FNDC3B, OGT, SMARCB1, NSD3, ZFP36L1, NUDC, HSPD1, FYTTD1, CGA, DDHD1, YY1, ARCN1, MDH2, HMGB2, CREB3L1, MYL6B, MEST, INHBA, COX17, EGFLAM, B3GNT2, TIMP2, CTNNA1, FKBP7, PRKRA, SIPA1L2, IRX2, CASP6, NUCKS1, OXR1, RBBP4, EVL, ZMPSTE24, RPL37A, GNAS, GPRC5C, TLE2, GNB2, FERMT2, RPL22L1, WNK1, PPFIBP1, TSG101, SEC11C, TSPYL2, SSBP2, ZNF292, SARAF, BCL7C, VLDLR, SLC26A2, KDM5A, VCL, VAMP8, MAP1B, SOX4, EIF4G2, ISOC1, SNRNP70, KIF1A, EIF4G1, NEO1, VGLL4, HAS2, MGAT2, VIM, UPF3B, DNAJB6, RNASEH2A, THBS1, ANXA5, TCF4, TSPAN14, KRAS, CPD, POLE4, FBLIM1, CD200, CCNB1, TTYH1, MARK3, BRD3, SLC39A10, H1-4, TPM3, SLC25A24, JAK2, URI1, BRD1, SPRY4, SEPTIN10, DHX32, LAMP2, TXNIP, NPM1, ATXN7L3B, SLC39A7, KDELR3, SLC30A1, VEGFA, TOP2B, EIF3J, SDHB, ANK3, UBE2Q1, COL4A1, CALR, RPS14, PDIA4, SDCBP, TCF12, CDK5RAP3, PRPSAP2, SNAPC5, MAN1A2, CTSV, FAU, CHMP4B, EEF1A1, IGF2R, HADHA, PTPRF, SMC3, KLF7, POLD3, KRT19, TLN2, BRWD1, ATP1B3, TAGLN, RPL27, MKRN1, CASP3, CPNE1, GOLGB1, STMN2, RPL19, TIPARP, CERS5, PDCD5, CTTNBP2, BPTF, PRTG, VMAC, CWC27, GRAMD1A, CCNL1, SLC25A4, PSMD14, SGPL1, TUSC3, SUZ12, ZNF609, CA14, RABL6, MRC2, FSCN1, AFF4, FILIP1L, RGS16, NAB1, SLC44A2, DEK, OGA, DDIT4, ELOVL6, AKT2, WNK3, GADD45GIP1, HNRNPA1, EIF3I, NFE2L3, GNA11, PSMA1, DSG2, SDC2, RAB14, ODAD3, CD9, NHERF1, ACOT13, TNFRSF19, LYPLA1, KDELR1, APMAP, FDX1, FABP3, NME3, AKR7A2, ASPM, SOX21, RAB18, CDT1, LBH, VCAN, AKIP1, SOD1, NEIL2, AFAP1, JADE1, PAFAH1B1, OLFM2, PCGF2, ARF1, KIDINS220, ABRAXAS2, DYNLL2, GLS, ANAPC16, ARF5, ARHGAP11A, TMSB10, PRPF8, RPL8, TMEM94, PRC1, SON, CBLB, ELOC, MZT1, PGM1, STT3B, MT2A, RELL1, TPBG, GNG11, NDUFA1, EIF4A2, TP53I3, CCDC174, PIMREG, DCTN4, RAB2A, PRDX1, DCUN1D1, OSBPL9, MYCBP, CNOT4, C6, RDH5, NFE2L2, PUM2, RALA, ADIPOR1, BAZ2A, ARL8A, SH3GLB1, SLC16A1, OLFM1, RPL32, UBE3C, ARNT, USP44, CCND1, TMPO, FAM120A, NT5C3B, GM2A, MBNL2, CRYAB, ATP5F1B, ADGRL2, TNKS2, SLC19A2, GSTO1, IK, DYNC2I2, STX8, LMAN1, NDN, RAB6A, H2AJ, CCT8, CLIC1, EIF4EBP1, TUBB, NUDT4, GRB2, COL9A2, ADSS2, SMC2, CCDC34, FBLN2, KIAA0232, PGK1, MIB1, TAB2, KYNU, POLR2D, FN1, LARP1B, KDM6B, ATXN7L3, NUDT8, EXOC3, TRIM44, SC5D, ACTC1, MYRF, CDC42EP1, GLO1, RBM5, DDX5, TTC3, RPS20, ZFHX4, NUCB2, RRAS2, GNG2, ADAM19, AIFM3, BMP4, DDX50, SOCS2, CWC15, ATP5PO, CNTNAP2, H2AC20, SRM, STARD10, QSOX1, EFNB1, CELF4, SLC25A13, POLD2, NENF, FTL, CNOT1, EPCAM, FLNA, ZNF146, GAMT, RBFA, MMD, TMEM219, GATA3, GADD45A, CTSB, CDK1, AP2M1, BSPRY, HAUS1, SF3B1, HSD17B4, TSC22D1, SNRPG, ACLY, CSRP2, TMEM88, DBI, ALCAM, SMARCA1, ZNF608, S100A4, BNIP3, PHACTR2, WSB1, SERPINB6, LGR4, ATP2B1, TXNL4A, KRTCAP2, PNMA1, ADIPOR2, AGPS, ENC1, ARL6IP5, NACA, EFNA1, RNF11, IRX3, TIMM44, ODC1, LRPAP1, TNFRSF1A, APP, HEBP2, PTGES2, DPYSL3, PTTG1IP, EP300, TPM1, EIF3F, ECE1, BRK1, DNAJA1, ZNF506, FMR1, STX7, DLX5, SRI, JUN, TFAP2A, MT-ND2, LSM12, MRPL15, PAPSS1, DYNC1I1, ARHGAP28, DPYSL5, ATP11C, FABP5, LMO3, APBB2, NQO2, SGO1, TAF7, POLR2F, MZT2B, TMED9, TXLNG, CDC20, VMP1, B4GALT1, CCNG1, DCTPP1, SPARC, NBN, RILPL2, AKR1A1, EID2, FMC1-LUC7L2, RBMS1, RAB11A, ATP6V1B2, GPATCH4, COMT, QARS1, TBC1D25, VPS36, ZNRD2, ARMCX3, DUSP4, WAPL, SAP30, METRNL, CD99, H1-3, MSRB2, RPL36AL, MIS18A, SLC2A1, CXCR4, SLC35E2B, RABEP1, UBE2E3, MED25, FZD2, HS3ST3B1, CCT5, DMAC1, SATB1, DNMT3B, TAGLN3, SGK1, OMA1, ASH1L, TAFA4, CAMK2D, RPLP2, CHD7, NOC3L, MAT2B, POLR3G, HSP90AA1, ATOX1, TMBIM6, SETD5, ALG5, RPL6, MAGT1, SHTN1, TRMT112, CAST, RPS4X, HEY1, CSK, AKIRIN2, MORF4L1, FRZB, GALNT11, ELOA, DARS1, MYO6, CTXN1, RPL13, PGA4, CEP55, SRD5A3, GAA, MFAP1, MPST, RPN2, CHPF2, BAZ2B, LDHA, ELF2, VPS29, UGP2, CUL1, VPS13C, RPS15, ADPGK, OST4, TRIM72, SLITRK4, ACE, SEPHS1, LOXL1, USP15, EXOC5, MAGED1, YWHAZ, CDC34, RRP1, GOLIM4, GJC1, ZEB2, FAM162A, FARP1, RCN1, EPB41L3, DNAJA2, TSPAN3, YTHDF3, THY1, GPR37, LMO1, P3H2, PERP, CERS2, APOE, RPF2, COL8A1, ZNF93, CCT3, MATR3, CHMP5, RPL7A, PPIA, DDX17, CAPZA2, SRP9, CTBP2, PSMA7, PBRM1, CNP, SH3BGRL2, GLMP, SRR, RAB10, PKN1, PWP1, LRATD2, PPP4R3B, BMP7, COL4A2, MYL6, TST, PSMC4, NUF2, MSN, TMEM260, CACYBP, SESN3, GLB1, DAB2IP, PER1, IREB2, UQCC2, SKIC8, RHEB, RIOK3, PMEPA1, FEZF1, TNRC6B, PDLIM1, PFN1, PIGT, MYH9, MACO1, EIF3H, PRDX2, SALL1, AP1M2, HMGN3, PRMT1, ID1, TLE1, RASA2, SEMA3E, MYO1B, DSP, WFDC2, CPXM1, AAMDC, PPIL4, KIF5B, TUBB2B, APOC1, ROR2, ETFA, CIBAR1, LLGL2, POLR1G, CAPN1, PAPOLA, KIF1B, POLR2H, CTNNB1, PPP3CA, PTPRZ1, DHRS7, SLC13A4, SEC14L1, FLRT3, FBLN1, LMNB1, ARL2, COBL, HNRNPH1, ZC3H11A, PCOLCE, DDAH2, PAIP1, HDGFL3, EEF1G, DCAF8, MEF2A, BRD7, ANXA2, KIFAP3, RNMT, BRD4, VSNL1, ANP32B, STX3, DAPK1, QPRT, NECTIN2, TOP1, HNRNPH2, EBNA1BP2, RPL23, UCHL1, G2E3, PANK3, ATP6AP1, CYCS, SNRPN, KIT, ID3, MORF4L2, APOA1, UBE2S, GFPT1, CHD2, TMEM9, NIPSNAP1, CLU, RAB11FIP1, MYL12B, KIFBP, CEMIP2, EIF4A3, PRSS23, CDK5RAP2, TMX4, UBXN1, ATPAF2, POGZ, SETX, GRN, GNMT, METTL21A, UBE3A, GOLM1, KIFC1, FURIN, C1QBP, PIK3C2A, CHD1, AGPAT4, NASP, PM20D2, GNG5, PTN, TSR1, SH3BP4, SPRY2, MARCKSL1, LHX5, DLK1, NFKBIA, VDAC3, TPP1, CER1, PPP2R3A, RNASE4, EXOSC4, SPINT2, AHNAK, MT-CO3, RND3, CDC5L, SDC4, SLMAP, BACE2, PSMA4, GMCL1, ADD3, RSL1D1, ZNF664, CYP11A1, NPM3, HACD3, WDR41, TPD52, CNFN, MACROH2A2, ADAM10, ELL2, WBP4, PPIL3, ERGIC3, RPL17, TM7SF2, RTN3, ATRX, KANK1, FOXP1, PDS5B, TOMM40, EFNA2, SOS2, SAT1, RSPO3, RACK1, JAM2, FNBP1L, ZNF22, TMEM63B, HMMR, YPEL5, MT-CO1, RAB25, HES1, CKS1B, CITED2, FKBP1A, RSPO1, BBX, HAND1, SEC62, EPC2, NUCLEOLIN, LIPA, ACAA2, CDK4, EIF4EBP2, H1-1, PPDPF, KLHL23, ROR1, BTN2A2, NNT, ATP5PD, AP3B1, CCNG2, RPL10, AKT1, CCT7, PDYN, COTL1, NSMCE4A, PPA1, TRIP12, AKR1B1, TNC, TIGAR, SLC4A2, PSMD11, TRIL, RPS24, TET1, ENTPD4, PHLDB2, KTN1, CTSL, SORBS3, CSNK1A1, COX6C, LITAF, AKAP9, BRI3BP, SLC39A8, ANKIB1, SHC1, MRPL52, GAPDH, EIF3D, MYL7, ZFAND3, CHCHD10, CNBP, TERF1, PCMTD2, RNF130, CDH1, TMED10, TCF7L2, BOD1, GPM6B, PNISR, PSMA5, MLLT11, KPNA3, PROS1, PDE5A, IBTK, TCEAL8, CYBA, CNN3, TMC6, CD320, LFNG, CMTM6, BDNF, CCDC88A, IVNS1ABP, CD63, ADAMTS19, USP9X, ETV4, B4GALNT4, CALCOCO2, PSMB3, ZNF219, RAP2C, NEXN, MT-ATP6, SMOC1, SNX3, TMTC4, EIF2S2, SEMA3A, MMP2, TFPI, EEF1AKMT1, CLTA, ERLEC1, ZFAND5, SEC61G, SERPINE2, MRPL51, GRIA3, S100A16, KIAA0040, ADAR, AKR1B10, PRKCSH, PSME2, ADH5, CETN2, KHDRBS1, ASAP1, PYGB, MIDN, DLX6, HMOX1, LYAR, PPP1R2, METTL9, POLR2A, SOCS3, KDM5B, MAGED2, FNDC3A, INPPL1, TRAM1, TIMP1, NEDD4, LDOC1, RALGAPB, LIX1L, EIF3G, ZFPM1, MRPS23, PLEKHB1, CENPW, DYNC1I2, RNF10, COL3A1, HPF1, HEBP1, NEK9, AP3S1, PCYOX1, CMBL, HSPA8, SLC25A3, IFT57, POLB, EPHB3, ANKH, RPL35A, TCF3, ETS1, RPL18, RESF1, CBX3, ACVR2B, GSC, HSPB1, SERTAD3, CCN2, SVIL, FILIP1, ANXA4, PSMB10, EIF3B, ERGIC2, SFXN1, LSM8, VPS35, SLC51A, PSMD8, EPB41, LDAF1, SMC1A, FAM107B, RPL26, RPL38, CD59, NOLC1, MMP14, DUSP2, TMOD3, GANAB, MTDH, SREK1IP1, LIFR, SAP18, ACAD10, ARHGAP5, CBX1, SPAG9, POU5F1, ARF4, KAT6B, KCMF1, PLIN2, SIN3A, UBE2R2, RPL9, MEIS2, GGNBP2, TACC1, PGP, SERPINF1, TBCB, CD151, NARF, COX20, MCC, PMAIP1, NRP2, GLG1, DPPA4, PABPC1, FST, PPP1CB, SPP1, UBE2D3, EFHD1, COL18A1, GOLM2, ZNF33A, WDR26, BTBD7, DSC2, DCBLD2, BRCA1, CCNI, CKB, DAG1, SAMD14, CHCHD2, CLIP1, SMC4, PROM1, IFNGR2, MT1E, FAM171A1, UNC119, DDX6, JUP, CSNK1E, TSPAN6, FKBP4, ZCCHC3, PCMTD1, DHX15, TAOK3, GAL3ST1, RNF175, MXI1, TBC1D1, WDFY1, FGF1, ACADM, SSBP3, PPT1, ALPL, REEP5, CCS, MAGEH1, CDH3, SH3RF1, ATP5MC1, MRPS33, CAND1, DAZAP2, LHX1, SERPINH1, COX7A2, MFAP2, ERICH2, LRRN1, CDK19, DYNC1H1, PTOV1, CALU, DKK1, TSC22D4, COLEC12, BNIP3L, LHX2, RRM1, CHD4, GPT2, HSP90B1, CENPF, TBX3, PSIP1, MGST3, RPL15, SSR1, NIPBL, NOP53, SAFB, ANXA1, SETD2, EIF3M, IGFBP7, PSMD4, PDZK1, TOX3, COPB2, KLF6, CLINT1, RPS17, SPIN1, GALNT12, YBX1, FDXR, MBTPS1, ARRB1, ZC3H15, RPS29, ERRFI1, GATA6, CSNK2A1, RPL30, PPP1R1A, OS9, SH3BGRL, AURKA, BEND5, CSNK2B, SCAND1, CHST11, MAP2K4, STT3A, AK4, DCTN3, MTA2, GJA1, CDC42, CCDC50, FGFR1OP2, ARL3, EIF2AK4, CHCHD7, MDH1, NF2, TP53I13, BAG6, COPB1, PAX6, COMMD3, NR2F1, RNF7, TMED5, PRRC2B, NISCH, NDEL1, LRP1, RRBP1, DSTN, SLC39A14, TMEM256, DCAF5, PTPN13, PPP2R5E, PLXNA2, TYMS, SPTBN1, ATG10, MRPL20, VEZF1, CRELD2, RHOBTB3, HIF1A, N4BP2L2, PDCD6IP, PSMB2, TCEAL9, DEGS1, H2AZ2, RARRES2, EXT2, ANAPC11, EIF2S1, PCBP4, PPM1J, GNB1, RALY, COPS6, ARHGAP29, PRXL2A, MAPKAP1, ANKRD11, PCOLCE2, PCLAF, SYT1, TLCD1, PRR13, TGOLN2, RPS3, VPS37A, NDUFAB1, HAPLN1, RER1, CHST9, BTBD17, TMSB4X, RHOQ, TSN, ANKRD17, RIPOR1, NCOA4, HNRNPK, LEF1, CCN1, DKK4, RPS13, MYC, PSMD7, JAK1, CAMK2N1, ATP5MJ, SLC39A4, COL1A2, OLA1, BSCL2, CTSC, UBE2N, CDC42SE1, SSBP1, POT1, NDUFB4, PREX1, PHF6, RIOK2, SERINC3, ETFB, UACA, TPX2, STMN1, HIPK2, CALD1, LRRC17, EIF6, SLC38A10, FOS, TGFBR1, MIF, RFC4, H2AX, AP1S2, TBC1D5, IGFBP3, ATP5PF, ANKRD12, DDB1, DYNLL1, DCUN1D5, CDH2, TMEM45A, PAK2, DNMT1, SEC23A, RFC1, RPS7, MXRA8, ACADVL, BAMBI, DLGAP4, YIPF3, SALL4, HDAC2, MAPRE2, LAMB1, SLC3A2, TAX1BP1, SUCLG2, ID2, SSBP4, ACTA1, RAB21, RGS5, CAB39, PUM1, NONO, MCM4, HMGA1, CLTC, MT-CO2, NDUFAF4, PTEN, PIK3R1, GNPNAT1, TRIP10, TTYH3, SPTY2D1, PLXNB2, CRABP2, DYNC1LI1, COPA, NR6A1, SMARCD2, HSPA9, UBB, COL6A2, PAMR1, PSMB6, SNX9, S100A10, CHMP2A, CREB3L2, IST1, PLS3, NES, PALLD, DDRGK1, FTH1, TRAPPC5, ERO1A, TAF1D, SMARCD3, RPL28, PLTP, S100A6, RPS26, MBNL1, KDELR2, SERINC1, SCG5, PSMB5, NCAM1, PLEKHO1, ZNF518B, CHIC2, NEFM, TUBA1A, PON2, HNRNPF, MTCH2, EIF1AX, BTG3, AGRN, CRABP1, H1-0, UBE2A, ZBTB38, ZIC2, ATF7IP, MGST2, ACTB, YPEL3, PIK3R3, TWSG1, CBX5, SYNE2, UBE2B, PNO1, TRIM24, PLGRKT, WAC, EMP2, PAFAH1B3, MLLT3, ITM2C, GSTM5, AOPEP, AHCYL1, PHB1, RANBP1, ASCC3, PFDN2, ACOT7, ST8SIA4, SCPEP1, HPGD, NCSTN, CREBBP, NEK2, SFRP1, RLF, ACTG1, LRIG3, FXYD6, DAAM1, WWP1, COPG1, PRRC2A, HYCC1, RDX, CNOT7, TCP1, F11R, CCKBR, SPART, PTTG1, SNU13, HYPK, HNRNPM, DLGAP5, HMOX2, SDHAF4, SLC25A29, VCP, ELMO1, RBM42, IGFBP2, ANG, CYP1B1, MFGE8, ROMO1, PDCD4, LMAN2, CHD3, MKI67, ATP5MC3, RBFOX2, CD81
Column: 41467_2025_60694_MOESM3_ESM.xlsx-Sheet1-gene

Genes (2181): IRS1, ANAPC4, ITM2B, TMEM126A, WDR43, SEPTIN11, RPL19, PNRC2, GATM, RASA2, MED8, RPS4X, UBE2G2, MAT2A, TRAM2, POP7, YWHAH, POU5F1, ILK, INTS3, SLC39A6, ESRP1, ERO1A, SEPTIN7, ZMYND8, HDGFL3, ARF1, PPAT, LRP12, HIGD2A, PDLIM4, RDM1, F3, TRNAU1AP, RRM2B, ABCF1, PCYT1A, ALDH18A1, CBX2, ALDH3A2, AAMDC, NUCB1, NPM1, SMYD5, FOXD3, UTP25, PSMC2, RPS14, CCNB1, CD47, ATP6V0E1, VCAN, TMF1, GINS1, AHRR, PHF20L1, GSTO1, SH3BGRL, ATRX, HMGN3, CXADR, SUPT20H, SLC51A, IFT54, DEGS1, HSD17B11, GMDS, TMED5, CDC20, WBP4, SMURF2, GRN, EP300, NAPG, IDH1, POLRMT, WIPI1, RFC3, SDC2, SERINC5, NDUFS4, RP9, SRRM1, SFRP1, PPIG, ARPC3, CHMP4B, GDI2, GTF2I, COL6A3, ERGIC2, SNRPG, RIPOR1, PPP1R12A, VAMP8, SCAF11, FAM3C, GNG5, DUSP1, MRPL14, FOXH1, DCBLD2, SF3B1, SEPHS1, PPP1R15A, AIG1, LSG1, PRKAR2B, DTNBP1, SPRY2, ABR, NXN, EIF4EBP1, MYO1E, TNFAIP1, TAGLN, THYN1, PPP3CA, URGCP, SLC25A36, LIG1, SERTAD2, PDCD6IP, DGKD, HNMT, SURF2, AGFG1, LCK, RAB2A, PARVA, PRMT7, PLAU, UQCRC1, CMAS, NR3C1, TOMM22, AHCY, CETN2, KCTD10, HNRNPU, NUCLEOLIN, ATF3, TUBB2B, SMARCA2, RGS20, RPL27A, BAD, MRPL9, RAP1GDS1, SLC41A1, RPL30, BCL11A, DEK, CLIC4, CHTOP, ZCCHC9, SNRNP40, BUB3, CCNI, SIVA1, TRIM72, AQR, ETS1, ACTL6A, BTF3, PFKP, GSTM5, NIBAN2, ZBTB7A, APP, TMEM167A, PLEKHJ1, DSG2, FLNB, CD63, NDRG1, SAMHD1, COL6A2, HSPA5, RRM1, CAST, RAP1A, TXLNG, EXPH5, HERC3, BPGM, SINHCAF, BAIAP2L1, STIP1, ICMT, OSBPL1A, TACC1, GADD45A, TBX3, RAD51, HTRA1, CD164, LDHA, FUBP3, NDUFB1, AIP, LSM2, LYAR, RPL7A, TFB2M, TARBP2, PPIL1, LMO4, TIMM44, RNF187, UBTF, SAMM50, PAIP2, ZNF706, DSE, TNNT1, SUMO3, ADGRG1, TRAP1, CCT7, YJEFN3, USP44, ROR1, NNT, OVGP1, RPS3, FN1, CHERP, VPS26C, TUBA1C, NIPSNAP1, ITGB1, IDH2, FBXO2, HADH, CD151, LAMTOR4, SSBP1, LMAN1, CRYZ, MRFAP1, IPMK, HEATR1, SLC3A2, GNL3, CCT2, CEP170, EMP3, SEC61A1, PLOD2, CDC42BPA, SALL2, LBH, VIM, FLNA, CLIC1, KDM6B, CMPK1, TMEM258, EI24, KHSRP, ADD2, BACE2, FOXN3, EHMT2, METTL14, TMED3, TGM2, HNRNPA3, CRMP1, FAM174C, SQSTM1, TIPIN, LYPLA2, NASP, RAN, SLC16A3, PITRM1, PSMB5, PHB2, HDAC5, PDLIM5, THOC5, ZYX, UQCC2, LRATD2, HYI, TWF2, CTCF, PROM1, SRSF1, RIOK1, CPLANE1, KRR1, NUP107, MBNL1, MSRB3, COPA, RRBP1, RBP1, DKC1, PRNP, RALA, PICALM, SERPINE2, GBE1, LGMN, DDX18, RPL12, MAP1LC3B, SAAL1, PDCD2, HINT2, SNRPN, FDFT1, TRIM44, CHST11, YY1, RPF2, LSM5, MRPL36, IQGAP2, SURF6, GSPT1, PLP2, PUS7, TRA2A, SYTL2, MPG, PDLIM7, NUMB, PTTG1IP, AGTRAP, CIB1, HSPB1, SLC35F2, CCT4, GPN3, DNAJC2, PRDM2, CTTNBP2NL, TGIF2, MAGEH1, RIN2, MRPL40, SLC25A17, MAGED2, RFC4, CZIB, UBA2, EPB41L2, ZBTB3, TPM3, PTPN12, FTH1, SLC35B4, SPCS2, CCSER2, CMTR1, PATZ1, RPS5, DHX30, MAP4K5, ATP5MC1, RIOK3, CSE1L, JADE1, CSRP2, RAF1, GPATCH4, PSMA4, PTPRN, WDR18, STK24, FAM133B, HELLS, ENTPD4, RUVBL1, LMNA, KMT5A, EFL1, RPL17, INO80D, ANP32E, ELF1, UBA52, IDE, CCN2, IL4R, STARD3NL, PNP, EEF1A1, DNAJC3, GNG11, MICAL2, CALM3, DDX46, CCND3, SPSB1, TIMM21, PLOD3, TRAF4, TGFB2, NUFIP1, ZFYVE16, CKB, SNX9, QPRT, USB1, HDHD2, GPBP1L1, CHD4, JAK1, CMTM6, TMEM208, NDUFAF4, RPL8, TIMCC, TIGAR, COPS4, EIF2S1, CEBPZ, TXNIP, ZNF423, RIF1, RNF44, CLIP1, SALL4, SLC7A6, S100A6, CDK17, NINJ1, TMEM59, PGD, RAB1A, PHYH, SLC7A3, IGF2, BUD23, HMGB2, MRTO4, RPS11, POLR2B, CDCA7L, DDX3X, TGFBI, TNRC6C, LIMS1, MRC2, NAA20, NOLC1, HBEGF, LTA4H, RASA3, UBE2E3, ARHGEF39, SNRPB2, MYL6, LRRC17, FBLIM1, KRI1, CERT1, NDUFA1, HMGA1, ARIH2, NOL11, MCMBP, TFG, TNPO3, CBX1, MGST3, OLA1, NELL2, FGFR1, ELP2, PKIB, CD59, SLC7A1, SMARCC2, NES, AP1M1, RNF19A, MMP14, CYLD, CAVIN1, ERP29, NOP56, SNRPE, PRC1, GGH, SMARCAD1, SGMS1, POLR2H, BLVRB, INPP5F, PSMC1, PLIN2, KDSR, CARNMT1, FARSB, MRPS9, PHTF2, DDX27, CLCN3, HNRNPL, PTPN2, ATP6V1A, ALYREF, CTSC, KIRREL1, SC5D, MAD2L2, ADAM9, CNTNAP2, AKAP12, CRABP2, UBASH3B, OVOL2, TCF7L1, ACTR2, KLHDC4, MACROH2A2, MRPS18A, TERF1, DAP, MTHFD1, SPG21, ANO6, RABAC1, PLOD1, TAFA4, CA9, TMA7, IMP4, C1QBP, UTRN, EPHX1, GEM, LRP1, UGP2, AKAP8, CCAR1, LAMB1, CAPZB, LSS, UACA, ERBB2, ETS2, ZNF48, CEMIP2, LARP1, ZIC2, PTN, ZNF483, COXFA4, CDKN1A, NDUFC2, RPSA, USP11, DNAJC19, BZW1, FCF1, TPI1, FNDC3A, SMARCE1, RBM28, ARMC9, SCD, PCBP1, INTS13, FAM107B, PPIL4, RPS26, ANKH, MACF1, GNPNAT1, TIMP1, LRPAP1, NUDT4, MT1E, RPS27A, STX2, ECM1, MLF1, CAPRIN1, ECE1, AFAP1, S100A16, SKP1, SRPX, GATA3, TNIP1, METTL9, JARID2, GRWD1, CHIC2, ALG13, ZFP36, CTSA, ZNF219, STK26, BLMH, CETN3, ARHGAP22, RAB13, SPARC, SEPTIN8, GOLM1, MDH2, FBLN1, LTBP1, TCEAL9, ACTB, KIF2A, TMBIM4, EEF1AKMT1, SPRY4, ZNF506, CA11, DSTN, IGFBP5, SCAMP5, NAA15, RPS7, ARHGAP5, PSMB1, NTHL1, FST, PINX1, ADAMTS18, EDEM1, ZWILCH, CYP1B1, TSEN34, CAPG, GNA13, ZC3H10, NAT10, IMP3, CKS1B, POLR2I, DAXX, ATP6AP2, TMSB4X, ECHS1, ZNF146, RPL15, BBX, TPST1, PDHB, PXDN, CYB5R3, INHBA, TRIM8, LCMT1, TPT1, MRPS25, VRK2, COL4A1, GLMN, TUBB3, UNC5B, TSPO, IDH3B, HNRNPM, ZNF514, MT-CO3, PSMB6, ATP5F1D, TMED10, KTN1, STOX2, MMP1, GPRC5B, ISOC1, POLR3A, GREM1, LUC7L3, SERPINF1, CLINT1, RPS20, DCTPP1, SERPINB1, CHD7, DRG1, LEO1, CYC1, LMNB2, POMGNT2, GALM, CSNK1E, STAMBP, TIMM8B, FKTN, TGS1, ARRB2, G3BP2, UQCRH, SERPINB9, MRPS27, C1GALT1, MICU1, HSPE1, DNAJC7, G3BP1, STOML2, CCDC59, U2AF2, ETV4, SNX10, KAT7, DNAJC11, CDC37L1, GPAT3, TMX3, SGCE, MLEC, LARP4, IL6ST, PRICKLE1, ID2, PSMA2, SCP2, ITGA5, TSC22D1, GNB4, CTSB, R3HDM4, GARRE1, IL33R, ATOSB, HNRNPD, STK38L, ARHGDIA, RMND5A, MYBBP1A, PFKL, HYPK, INPPL1, FASTKD4, EWSR1, PLA2G6, HCFC1, G6PC3, RPS8, CCDC88A, PDIA6, EFNB1, SYNE1, KIF5C, BHLHE40, RANBP1, CD99, NHP2, EPRS1, TTLL12, DDX11, NLN, ALKBH5, MSN, RPL32, DDX41, ATP8A1, NT5C3B, TDG, CIRSR, BOLA3, BOP1, CD200, RBM27, EHBP1, KCNE3, SLC39A10, RAB31, MIS18BP1, MACROH2A1, PIH1D1, TMA16, ELOVL5, COX17, RPS28, EXOSC4, ATL3, NACA, MEST, IGSF9, EMC6, TTF2, IMPA2, BCCIP, RCC2, DHX36, RPL22, MYOF, ABHD11, ACTR10, TAF11, L3MBTL2, OCIAD2, RPL18, MVD, PRKACB, PTRH2, FSCN1, TNFRSF12A, CARHSP1, BTG3, BOD1, PRSS36, PPP2R1B, PAK1, AFG3L2, PPP5C, TANC1, TMEM205, ID3, DENR, STK39, IL18R1, TRIM28, ODC1, MAPK3, RTN4, FABP3, RBFOX2, PARN, BOLA2B, TOB2, CISD2, WDR3, NAP1L3, ATG4C, KDM4A, SPON2, HNRNPA1, REEP3, NT5E, EFEMP1, HSP90AA1, DDT, HIC1, SELENOK, UBXN4, ATP5MC2, KHDRBS1, HDGFL2, PBDC1, MCM7, SAE1, GCLC, LRRN1, AP3S1, EXOSC5, UHRF2, RPL4, CDC37, CIAPIN1, MBNL2, KPNB1, FAM216A, ATP1B1, FKBP14, MRPS17, MAK16, SEMA6A, NFATC3, ETF1, YAF2, TXNRD1, GMPS, LSM12, XRCC6, RPL31, ARL6IP5, COX6B1, SEC31A, LDB2, RBBP4, SHISA5, GOLGB1, PEA15, TRMT112, TMC7, SNRPD3, COPB2, TMEM147, DYNLL2, APBB2, CYTL1, SEMA7A, ERG28, FNDC3B, HIP1, LAMC2, RPS3A, RRAGA, SSX2IP, RBBP5, SLC12A4, ZEB1, MTURN, INPP4B, TSPAN14, MTRF1L, SLC68A1, CD109, ACBD5, PRPS1, PLEKHO1, MT-ATP6, ACTG1, TMEM263, CAV2, RNASEH2A, CFAP298, ARCN1, ANXA2, MRPS2, IRF2BP2, UBA6, TCAF1, PPP1R7, EXOSC2, DUSP18, DARS1, RPL23, DLGAP4, MAP1B, MPC1, SHMT2, CNDP1, API5, SEC61B, NBR1, PPM1G, MLLT11, NUSAP1, EDF1, UBE2S, EFTUD2, FUBP1, CRB3, IDS, CHCHD10, NAA50, RALB, SFPQ, XRN2, METTL26, HMGN5, FKBP9, RRAGD, MRI1, ISCA1, ERLEC1, EIF4EBP2, MRPL33, CDC42EP1, TXNDC12, PARL, ABI2, ANAPC1, LASP1, EIF4H, LYPD1, LAPTM4B, COL1A1, ALCAM, APLP2, SLC25A43, RBPMS, BEX2, CDH11, EZH2, SLC25A39, CTBP2, PRKDC, NONO, CYCS, YIPF5, GLYR1, ADGRL4, DAZAP1, RRP7A, TOMM7, ID1, PTPRK, ITPK1, MAZ, PDK1, PAPSS2, PPP1R18, SNX6, PAICS, SERINC1, TUBB6, RCC1, PUM3, TEAD2, TAX1BP3, LSM14A, LUC7L, SLC25A23, CCND1, RIT1, CPNE2, NUDC, TMED9, REXO2, MFAP2, CAV1, RPS16, MARCKSL1, AKIRIN1, FZD3, ITGB2, PTK7, KIF5B, RPL3, TMEM132A, TAX1BP1, NDUFAF3, RNF114, NSRP1, EIF3J, PSIP1, MAP2K6, GLS2, CLDN4, CDC42BPB, SREBF2, DIS3, TET1, MAGED1, FEN1, MMP9, TSPYL1, L1CAM, MRPS23, KPNA6, NDUFS8, STC1, BUB1, DHCR24, PSMB3, PSMD6, EEF1G, VGLL4, APEX1, SMN1, ORC1, MARVELD1, RPS23, PIM2, SEMA4D, CHD9, FAM120A, PGAP6, AP3B1, OSTM1, ARID3B, ANXA4, PRMT5, ARHGAP11A, YIPF4, SETD7, COL18A1, OS9, MKRN1, RUNX1, AMT, PSMD14, DNAJC25, PLPP1, TTF1, FERMT2, MYEF2, FAR1, TMX4, PIK3C2A, TUBA1A, TOMM34, HSPA14, MT2A, RPL35A, VRK1, VPS25, TMEM150A, C1D, HTRA3, ERRFI1, KIFAP3, DRAP1, DBF4, BNIP3, LGALS3, NUP62, FAM184A, DNAJB6, KNOP1, CALR, SMARCA5, HSPD1, BAG3, PDE4B, GCDH, TCOF1, PARK7, ARHGAP10, PWP1, CKS2, NUDT3, AKIP1, ACOT9, PLS3, SSRP1, RAB21, ERH, ILKAP, ILF3, STARD7, IL13RA1, RNASE4, MTDH, NIPSNAP2, TXNL4A, CALU, GABARAP, RRS1, ZC3H15, SNAPC5, RAB11A, IMPDH2, ELOVL6, CINP, GOT2, DUSP6, SORL1, RAP1B, EIF4A3, DDX54, RND3, MEF2A, MVP, BPNT2, SRBD1, TARDBP, NR2F6, STRBP, UBLCP1, MAP1LC3A, MALT1, NFE2L2, PSMD1, RPL28, TP53RK, PAK1IP1, HAUS1, MCM10, RHOT2, SLC2A4RG, POLR2A, SNRPB, SPRY1, CECR2, PRDX1, RPS27L, MYBL2, CEP85, F11R, AKAP1, COX19, BTG1, FNBP1L, GOLM2, SSBP3, TRAM1, BCL2L11, CIBAR1, SF3A1, PDAP1, TP53BP2, CYFIP2, DPPA4, CYRIB, ANP32A, ACOT7, TTC3, EML4, TRIB2, COL4A2, NHERF1, ZNF770, CSNK1A1, GADD45GIP1, SMARCD1, ATP5ME, ASAP2, PKP4, ATP5F1A, SRSF7, CHCHD2, PCLAF, MRPS14, SOD1, MRPL24, IRF2, CDIP1, SEC61G, STK17A, RRP8, TUBA4A, MCM6, TST, SP4, SERBP1, COL8A1, WDR36, MZT2B, PHB1, AP3S2, PCED1B, HK1, PSMA3, FERMT1, SLC66A3, NUP93, H1-1, CTNNB1, AHNAK, PTRHD1, CPE, ENDOD1, FHL2, RSU1, SSR1, MKKS, ZRANB2, NIF3L1, LATS2, PSMB10, JUN, TIMM23, PREB, YWHAZ, DCUN1D5, SRSF6, PPP2R1A, BICD2, NAV3, SYNGR2, COX20, WDR5, HP1BP3, KIFBP, PTP4A1, ANXA5, NDUFS6, AP1S2, H2AZ1, SLC25A11, TXNRD2, DDOST, TARS1, ZNF207, PHAX, PSMG3, PELO, HNRNPH2, PRAF2, GID8, CMTM1, POLR1G, NOTCH2, CTSL, SRRD, NOC2L, SEZ6L2, SLC25A4, LBR, DTX2, CNOT8, EPCAM, MARK2, NFYB, PTTG1, DYNC1I2, NECTIN2, NDEL1, ZBTB38, ZMYND19, RPL23A, RAD23B, SMYD2, MCUB, GMFB, CDK4, MAPK1IP1L, DUSP14, RPS29, PGM1, NT5DC2, PALLD, CD320, MSH2, SULF2, ATP6AP1, PRPF8, MIEF1, AK2, GLO1, PCYOX1, SLITRK6, ZFP36L1, CCNG1, TLE1, GJA1, CALCOCO2, VAMP3, GTF2F2, KAT6B, ZFAND6, GRPEL1, NEDD9, COA4, DDX23, LRRC47, SVIL, PACSIN3, DLAT, ETV1, TLN2, SPINT1, ARMCX3, MID1IP1, CAPN2, GPC4, VPS37A, MNAT1, NOL10, CHORDC1, MDFI, PMAIP1, MYH9, CRTAP, GPAA1, KDELR1, GRAMD2B, THOC3, VCL, GGNBP2, MPST, SRSF10, PSMB4, PCDHGB5, CAP1, ANXA6, RPP14, PCYT2, RPLP1, PRPF38A, AEBP1, CDC123, TPM1, SAT1, MARS1, PRPF40A, HIPK1, PPID, SKA2, AGPAT5, LRPPRC, SNU13, OLFM2, TUFM, KIF1A, SMOX, TLN1, NUAK1, TSNAX, PHF14, CDC42, FKBP4, AIMP2, ACTR3, HSPA4, POLR2F, CDYL, CNN3, PHLDB1, RPS17, TMPO, VASN, YARS1, MYC, TBC1D7, PDLIM1, ACTG2, PKMYT1, SOX9, ACSL3, ABCD3, DOCK7, NARS1, SH2D4A, AKT1, VAPA, SNX14, HK2, TIMP3, TMCO1, MDN1, NEK7, SF1, FBXO27, MSH6, LMAN2, ZNF121, EEF1B2, HSP90B1, ZNF148, BEX1, ANP32B, RPS13, WDR12, NME1, LITAF, MRE11, YTHDF2, CDC25A, PMPCA, CCDC80, BRI3BP, NIFK, IMPACT, DZIP1, TFAM, TGOLN2, RUVBL2, EHD4, SYNCRIP, SDCBP, GTF3C2, IGFBP2, GOLIM4, MMP25, DNMT3B, DST, MRPL51, RPAP1, KANK2, ZFAND5, BTBD10, TGFBR2, TCP1, AGO1, CKAP4, TIMM10, GNG12, CDCA7, AKAP13, ANTXR2, ITGAV, GNAS, MTARC2, HOMER3, CXXC5, MRPS21, FBL, RAB14, NRP1, WDR1, TCF3, UPP1, ARHGAP31, UTP6, PDGFRA, CD276, FABP5, DNPEP, HNRNPA2B1, GFPT1, NUDT21, ATP6V1G1, PROSER1, CALD1, GALNT16, NDUFB4, TAPBP, GALNT2, ZNF217, CARS1, KDELR3, ADAM10, NDUFA6, SERPINH1, EMG1, TAGLN2, NME3, CCDC91, ITGA2, CDK6, CREB3L2, PTGES2, GTPBP4, FAM114A1, RBM47, KIF3A, PDIA4, HIKESHI, TFAP2C, TMEM167B, RPL13, UGCG, COX7A1, ALKBH2, GAR1, B4GALNT4, SF3B4, ATP6V1D, CSRP1, CAB39, SLIRP, CCT5, DPYSL3, TM4SF1, PARVB, IFI16, B2M, MCRS1, FSD1, CDKN2B, CIPC, FZD6, GNB2, KLF6, HNRNPF, SBNO1, AMDHD1, MGRN1, PABPC4, ATP2B4, VMP1, CLNS1A, NOP58, CHCHD3, HDAC2, PSMB2, MAP3K20, MGME1, COG2, UBE2I, HES1, TRIM37, UBE2D1, MAT2B, NIP7, SPATS2L, GSN, TGFB1I1, NFE2L3, GOLT1B, SLC31A2, ORC3, HERPUD1, SEC14L1, LSM8, SNRPD1, CAVIN3, TMEM97, PRMT1, PFAS, PFDN6, SLC38A2, INSIG2, OTULIN, FKBP7, CENPU, UNG, NAA10, EIF2AK1, GAS6, CLTA, GMNN, CNTLN, CHMP5, SEL1L, XTBD1, RAB6A, NUDT15, LAMP2, ST3GAL1, SMU1, KLHL4, FKBP5, SMARCC1, COPB1, ARF6, LAS1L, DIABLO, RPL27, IGF2BP2, BSCL2, RGS10, MRPL35, RRP1B, TES, SLC33A1, LAMTOR1, ATG12, PDCD11, PFN1, SGK1, PRKCB, MRPL37, POLR3G, NUDT1, MMP2, GOLGA4, DNAJA1, IQGAP1, TJP1, NDUFA8, TFAP2A, SMARCA4, MAGOHB, RBM8A, RPL6, S100A10, EIF4B, NAE1, PODXL, CYB5A, TERF2IP, AURKA, LHFPL6, SLC22A17, TNFRSF21, LRP10, MCAM, POLR1F, DNMT3A, TSPAN12, PPIB, VPS36, UPF3B, POT1, TMEM88, PAM, MRPL11, EIF3M, MRPL50, SLC25A22, RPS21, RPL7, AIF1L, FYTTD1, KCTD8, LYSMD3, SPINT2, RPLP2, NUCKS1, FOXO1, PHC1, NF1, LPP, CPT2, NPM3, POLR3D, IPO5, AP1S1, ATP5F1B, PRDX3, RPL10A, SH3BGRL2, PAK2, POLR2G, LSM6, ATIC, FAU, PPP1CC, AURKAIP1, BCKDK, SEMA3A, ALDOC, CD9, ARPC2, TACC3, XPC, NAPA, RPS2, DTYMK, NANS, DNAJB5, KANSL2, KPNA2, MCM4, PYCR2, EIF2S2, PGRMC1, HSPA8, IGFBP7, LFNG, MLF2, B4GALT1, CDT1, DDX39B, PDIA3, GSR, NT5C, COL3A1, ANXA3, SELENOI, SLC25A24, RBMS1, ARHGAP21, UBAC2, MYL12B, POLR2E, VTCN1, MAP4, SRP9, LCP1, GUK1, RND2, RAI14, SEC22B, TEX10, COMTD1, F2R, SPP1, ERICH1, METTL21A, PSMG4, GSE1, THUMPD3, SACS, CIB2, U2SURP, ZNF195, MAD2L1, SEC14L2, PMEL, SMIM1, RBFA, PLAT, CREB3L1, ZCCHC10, NOP16, TCF25, ERBIN, ADAMTS19, CTHRC1, PSMG2, MDH1, AP2B1, ATG4B, NAA16, MRPL45, PRDX5, NCAPH, GCC2, HDHD5, AARS1, SGTA, COL26A1, CELF1, RNF220, DHCR7, IGF2BP1, SERPINB6, PSME3, TPP2, NDUFB5, ATAD2, NDUFAB1, KIF3C, CMTM3, EIF3A, RPS12, MCM5, IBTK, ALDH1A3, BIRC2, EXOSC7, TSPAN6, CUL7, AXL, PGK1, LIN28B, CCT3, MOB3A, PNN, GRAMD1A, MEA1, POLG2, LUZP1, CSNK1G2, SH3KBP1, CPD, POP5, CDCP1, PPA1, NDUFB10, NAP1L4, PHGDH, MRAS, DCP2, MAGT1, PHF5A, TGIF1, PHLPP1, SEC62, P4HA2, TAF15, CCNE1, COL1A2, ACIN1, NCOA4, GLRX, PCNA, APIP, PTPRA, CHST8, COPE, C5orf15, RNF167, THBS1, BAMBI, PECR, RPL39, BRD3, FAM89B, POLR3E, DUSP10, MRPL19, NUDT5, ZNRD2, FURIN, HNRNPC, THOC6, ARL4A, LOXL2, KDM5B, OST4, NSUN2, DYNC1LI2, PPP1R1A, POLR2D, COMMD3, RERE, ATF4, RAB25, LSM4, UBE2K, MRPL32, SERPINE1, ACTN1, MRPL47, USP28, NCSTN, APMAP, BOK, DDX24, CNOT1, NDUFS2, RNF130, TFDP2, POLR1B, TKT, EIF3B, CST3, ISG15, COX7C, SRPRA, DAZAP2, DLC1, RER1, NUP50, UNKL, STX8, TOMM20, PPM1J, PSMA5, NAV1, TOMM40, CPSF6, ZCCHC24, ILF2, GCN1, DNAJC1, NUP210, PLP1, CREB3, EIF4G1, ACADVL, THY1, UBAP2, EMC7, NEDD4, ENO3, KYNU, MCM3, PELP1, PSMA6, ZNF277, PTPRZ1, FKBP1A, NIT2, FOXO3, HSP90AB1, ZNF787, ITGB5, ASNS, TFPI, ELOA, BMPR2, VPS13C, RELA, EIF1B, MCRIP2, PDE9A, IPO11, UGDH, BACE1, HMGB1, YPEL5, MANF, EFEMP2, PTCD2, PERP, NELFA, LOXL1, UTP4, SF3A3, MYCN, TMEM50B, ITM2C, CDC7, CDK19, SNAI2, P4HB, MSI1, ADH5, DNAJC17, DIDO1, PTGES3, BCL7C, JMJD6, COL5A1, RNF103, PSME4, TMEM43, SPNS2, SLC6A8, MPHOSPH8, DHX15, RNASEH2C, TSR1, LMNB1, NRP2, MAPRE2, RSL24D1, PLK1, SPINDOC, SACM1L, THAP4, TRMT6, GTF2B, TIPARP, RTL8C, SPCS3, RABGGTB, IFI27L2, TPBG, DBI, LAMC1, ADAMTS1, SPECC1, EEF2, HSD17B4, BACH1, SSR2, MORF4L1, PARP1, FTL, STK40, RESF1, FBN2, BCL7A, SRI, NENF, MT-ND2, XPO7, TPST2, RPL24, MAP7, AGAP3, HSPA9, IFNGR2, KDELR2, TLCD1, MARCKS, IFRD2, CD44, REEP5, GANAB, CDC27, FUNDC2, CTSF, SCARA3, RDH11, SRSF2, CDH2, NOP14, GALNT1, SLC16A2, PJA2, LPCAT1, PALM2AKAP2, CCDC50, MRPS33, GNG2, CAMK2N1, DMAC1, TMSB10, SIRAL1, BAZ2A, EIF3I, COX16, EXOSC8, AFDN, HNRNPH3, HACD2, GRB10, RNF20, PCBD1, RSL1D1, CYBA, AP1M2, SEPTIN9, GLUL, ATP5MJ, F2RL1, OSBPL2, GNB1L, SEC11C, TBC1D16, MRPL57, SUB1, ENO1, SLC2A1, GTF3C1, ALDH7A1, MACROD1, PIP4K2A, CCT8, YWHAG, L1TD1, B3GNT7, IKBIP, SLTM, WLS, ENG, CLDND1, NAB1, RPL22L1, TGFB1, NAGK, TMEM183A, PFDN4, ARID5B, ELK3, PPFIBP1, GABARAPL2, PAFAH1B2, MAP3K21, SLC7A8, CDC42EP3, MICOS13, AAMP, RARS1, MCM2, UCP2, RAP2C, VEGFA, THAP1, PSMA1, ANXA1, CFL1, SUPT16H, FTSJ3, CTSV, MNS1, MED13L, EIF1AX, MRPL15, TRA2B, CFL2, CAMK2D, MRPS30, KARS1, ATF7IP, IREB2, BCL2L2-PABPN1, SLC16A1, LDHB, ANKRD1, RASAL2, RPS9, RAC3, COL6A1, TCERG1L, PTGR2, SLC2A3, TSPAN4, TRIP13, UCHL1, PRDX2, SELENOH, IARS2, RCN1, RNF181, ACTN4, SLC20A1, DHRS11, BTF3L4, TIMM8A, SRM, CDH3, PRELID1, CDK2AP1, KLHL23, GMPR2, ATP5MC3, ITM2A, UBE2R2, NUP205, ARHGAP18, NSUN5, HNRNPAB, SEC23A, ISOC2, PSMD12, EEA1, TOP2A, RPL36, TMEM131L, NMD3, RPL13A, PNO1, NQO2, MDM2, ANKRD12, HNRNPK, LARS1, PON2, MRPL17, DESI1, CTTNBP2, CHD3, NID1, MRPS11, PMEPA1, EIF4A1, MYO10, AMOTL2, HMGCS1, NUCB2, TRIB1, PTCD3, HAS2, CASC3, FARP1, RCOR2, CD81, HDGF, GLIPR2, OAZ2, SRP14, RPL10
Column: 41467_2025_60694_MOESM4_ESM.xlsx-Sheet1-gene

Paper: PMC12214868 (part 1 of 2)
